Paper: PMC6752271
Source: Rummagene, which extracts columns of genes from supplementary tables. Genes are given as human symbols even where the study used another organism, and not in the table's order.

Column: 41436_2018_345_MOESM1_ESM.docx-3-gene
Caption: by local ethics committees in Belgium, Italy, Spain, and the United Kingdom (Supplementary File **1**)  Supplementary data
Genes (16): BAG3, CASP7, DHRS7B, ECPAS, EYS, FSIP2, GASK1B, GPR26, JAK2, LILRB2, LTBP2, MAGIX, NFX1, PRUNE2, RAX2, TTN
